Paper: PMC12876983
Source: Rummagene, which extracts columns of genes from supplementary tables. Genes are given as human symbols even where the study used another organism, and not in the table's order.

Column: 41419_2026_8423_MOESM1_ESM.docx-5-Target_Gene
Genes (6): BCL2 CCND1 FOS GAPDH PLAU SLC46A1
